Source: Rummagene, which extracts columns of genes from supplementary tables. Genes are given as human symbols even where the study used another organism, and not in the table's order.

Genes (8): DDX3Y EIF1AY KDM5D MARCO RHOQ RPS4Y2 THBS1 USP9Y
Column: Data_Sheet_1.DOCX-2-Symbol
Caption: Cluster **1**  Click here for additional data file

Paper: PMC6018082
